Paper: PMC3047814
Source: Rummagene, which extracts columns of genes from supplementary tables. Genes are given as human symbols even where the study used another organism, and not in the table's order.

Column: v2.xml-Table_1-Symbol2
Genes (24): NAV2 CEP170 DOCK7 LMO7 PABIR2 ASPM KIF25 ATAD3B IQCE LRPPRC IK SPATA31E1 AMOTL2 IL4R MAX TTN ERBIN ARSB HSPA8 IKZF2 MFGE8 CAVIN1 CSPP1 LMNA

Column: v2.xml-Table_1-Protein_name3_1
Genes (24): RCOR3 CAVIN3 NLRX1 XDH SPEG TUBA4A NRXN3 MIPEP SEC31B PDZD2 UBC TUT4 PTPN14 MICALL2 RIMS2 ROBO2 SDK1 SCO2 CNMD KNDC1 MLH3 RIN3 XYLT1 RAB11FIP5

Column: v2.xml-Table_2-Symbol3
Genes (44): CAVIN3 NUP93 MAX ACTG1 UBC TFAM SDF2L1 SMTN EEF1G AKAP6 DNAJB11 RBPJ HSPA1A CTNND1 FN1 SRP9 RARS1 RNF130 AKAP8 SERPINH1 SSBP1 TKT NDUFAF3 PHLDB2 FLNA DDX17 PDLIM7 CHCHD3 TRIM21 AFAP1 HSPB1 FHL2 CYC1 ANXA2 NONO CDYL PSMD2 ACTC1 YBX1 MYC FOXP1 TCF12 LMNA LGALS1

Column: v2.xml-Table_2-Exp_5_1
Genes (42): IGF2BP3 RUNX1 SNRPC TUBA4A TF ADNP SMC4 NABP2 EP400 PRPF6 ETV3 TSN TP53 CBFB CKAP4 ERBIN ADIPOR1 CALM1 FOSL1 RBMS2 RFC4 QPCTL SSR1 DNAJB12 OPA1 HELZ MRPL53 ERC1 RCN1 GANAB ECSIT SH3BP4 TXN P3H1 CTPS1 RIF1 CAVIN1 MZT2B ATP5MF RPL13 RPS27L NDUFS2
